Source: Rummagene, which extracts columns of genes from supplementary tables. Genes are given as human symbols even where the study used another organism, and not in the table's order.

Genes (5): EGLN2 HIF1AN TARBP2 DROSHA EGLN1
Column: 1471-2407-14-533-S1.pdf-0-siRNA
Caption: Cells were seeded at 5 × **1**  Additional file 1: Table S1List of siRNA sequences. Table S2. miRNAs significantly up regulated in MCF7 cells after exposure to hypoxia (0.1% O2 for 48 h). Table S3. miRNAs significantly down regulated in MCF7 cells after exposure to hypoxia (0.1% O2 for 48 h). Figure S1. Scatter plot of probe intensities of miRNAs expressed in MCF7 cells after hypoxia (0.1% O2 48 h) vs. normoxia. ▼indicates miRNAs that were significantly down regulated in hypoxia, ▲indicates miRNAs that were significantly up regulated in hypoxia. Figure S2. Scatter plot of ratios between pre-miRNA/mature miRNA expression in MCF7 cells after hypoxia (0.1% O2 48 h) vs. normoxia. Figure S3. Scatter plot of ratios between pre-miRNA/mature miRNA in MCF7 cells after Dicer inhibition by transient transfection with siRNAs vs. normoxia. Figure S4. Dicer protein expression in MCF7 cells after Dicer inhibition by siRNA compared with control siRNA. Figure S5. Mature and precursor miR-185 and miR-21 expression in HUVECs in hypoxia (1% O2 for 24 h) vs. normoxia. Figure S6. Mature and precursor miR-185 and miR-21 expression in HUVECs in hypoxia (1% O2 for 48 h) vs. normoxia  Click here for file

Paper: PMC4223767
